Paper: PMC12615467
Source: Rummagene, which extracts columns of genes from supplementary tables. Genes are given as human symbols even where the study used another organism, and not in the table's order.

Column: Table1.xlsx-SupTable14-SupTable14_Gene_modules_associated_with_tumor_progression
Genes (465): ACAN ACKR3 ACVRL1 ADAM12 ADAMTS12 ADAMTS2 ADAMTS3 ADAMTS4 ADAMTS5 ADAMTS7 ADAMTS9 ADCY4 ADGRF5 ADGRG3 ADGRL4 AEBP1 AFAP1L1 AKR1B1 AMPD3 ANOS1 ANTXR1 APBA2 APLNR AQP9 ARHGAP22 ARHGEF15 ARID5A ARMH4 ARSB AZIN2 B3GNT9 BACE1 BCL2A1 BCL6B BDKRB2 BGN BMP1 BMP6 BMP8A BTBD19 C1QTNF6 C3orf80 C5AR2 CALHM5 CALU CAMK1G CAVIN4 CCDC102B CCDC177 CCDC184 CCDC3 CCDC71L CCL2 CCL3 CCN1 CCN2 CCN4 CD200 CD248 CD276 CD300E CD34 CD93 CDH11 CDH13 CDH5 CEACAM4 CERCAM CHI3L1 CHST1 CHST14 CHST7 CHSY3 CLEC14A CLEC1A CLEC4D CLEC4E CLEC5A CMTM2 CMTM3 COL10A1 COL11A1 COL12A1 COL13A1 COL15A1 COL16A1 COL18A1 COL1A1 COL1A2 COL24A1 COL3A1 COL4A1 COL4A2 COL5A1 COL5A2 COL5A3 COL6A1 COL6A2 COL6A3 COL7A1 COL8A1 COX4I2 CPNE2 CRIP2 CSF1 CSF3 CSF3R CSGALNACT2 CSMD2 CTHRC1 CTSK CXCL6 CXCL8 CXCR1 CYGB CYP26B1 CYTL1 CYYR1 DAB2 DBN1 DCBLD1 DCHS1 DCLK3 DENND2A DIPK2B DLL1 DLL4 DSE DUSP1 DYRK3 DYSF ECSCR EDNRB EFEMP2 EGFL6 EGFLAM EGR3 ELFN1 ELK3 EMCN ENG ENTPD1 EPAS1 ERFE ERG ESAM EVA1B EXOC3L2 F2R F2RL3 FAM167B FAM20C FAP FBN1 FCAR FCN1 FCN3 FGD5 FIBIN FJX1 FKBP7 FLT1 FLT4 FN1 FNDC1 FPR1 FPR2 FSTL1 FYN FZD1 FZD4 G0S2 GFPT2 GGN GHRH GIPC3 GJA4 GJA5 GK GLI2 GLIS2 GLT1D1 GLT8D2 GNAI2 GPR176 GPR4 GPR68 GPR84 GPR85 GPX8 GRM2 GUCY1A2 GXYLT2 HAS1 HAS2 HECW1 HECW2 HEG1 HHIPL1 HIGD1B HIP1 HLX HOMER3 HOXD8 HS3ST3B1 HSD11B1 HSPA12B HSPG2 HTRA1 IGFBP3 IKBIP IL11 IL1A IL1R1 IL24 IL3RA IL6 INHBA INSYN2B ISLR ISLR2 ITGA11 ITPRIP JDP2 KANK3 KCNE1 KDR KIRREL1 KLK15 KLK3 LAMB1 LAMC3 LATS2 LBH LHFPL2 LHX6 LILRA1 LILRA2 LILRA5 LILRB3 LIPN LITAF LMCD1 LOX LOXL1 LOXL2 LOXL3 LPAR1 LRP12 LRRC15 LRRC17 LTBP2 LUM LXN LZTS1 MAP3K7CL MAPK11 MARCKS MARVELD1 MC2R MCEMP1 MEDAG MEFV MEIS3 MERTK MEX3B MFAP2 MFGE8 MFRP MGAT1 MMP1 MMP14 MMP17 MMP19 MMP2 MMP23B MMP3 MMP8 MMRN2 MRC2 MSC MT2A MUC2 MXRA5 MXRA8 MYCT1 MYH10 NAMPT NAV1 NCKAP5L NDST1 NID1 NID2 NLRP3 NNAT NNMT NOTCH3 NOTCH4 NOVA2 NOX4 NR4A2 NR4A3 NRP1 NTM NUAK1 NXPE2 OR2B11 OSM P3H1 P3H3 P4HA3 PALM2AKAP2 PCDH12 PCDH17 PCDH18 PCOLCE PDGFB PDGFRA PDGFRB PDPN PEAK3 PEAR1 PECAM1 PGF PI15 PIEZO2 PLAT PLCXD3 PLEKHG2 PLOD2 PLPP3 PLPP4 PLVAP PLXDC1 PODNL1 POGLUT2 POSTN PPFIA2 PPM1F PRCP PRND PRR16 PRRX1 PTGIR PTPRB PTPRM PXDN RAB31 RAB3IL1 RAMP2 RAMP3 RARRES2 RASD1 RASGRF2 RASGRP4 RASIP1 RCAN1 RCN3 RFLNB RFTN2 RGCC RGS16 RILPL2 RIPOR3 RNF144A RNF175 RNF24 ROBO4 RPS6KA2 RUNX2 S1PR1 SAMD14 SCARF1 SCARF2 SCN1B SELE SEMA6B SERPINH1 SGK1 SH3PXD2A SH3PXD2B SH3RF3 SHANK3 SHC3 SHE SHROOM4 SLC11A1 SLC24A2 SLC2A10 SLC39A13 SLC6A1 SLCO2A1 SLFN12 SMPD1 SNAI1 SNED1 SOAT1 SOCS3 SOD2 SORCS2 SOX17 SOX18 SPAAR SPARC SPHK1 SPON2 SPRY1 SPSB1 SRPX2 ST3GAL2 STAB1 STARD8 STING1 SULF1 SYDE1 TAFA1 TAFA5 TBXA2R TDO2 TEK TENM4 TGFB1 THBS1 THBS2 THSD1 THY1 TIE1 TIMP1 TIMP2 TLR2 TLR4 TMEM106A TMEM158 TMEM204 TNFAIP3 TNFSF4 TPM4 TPST1 TREM1 TREML4 TRIL TRPA1 TRPC6 TSPAN11 TSPAN4 TWIST1 TWIST2 TXNDC15 UCN2 UNC5C USHBP1 VASH1 VASN VAT1 VCAN VIM VWF WDR86 WIPI1 WNT2 WNT5A XYLT1 ZBTB46 ZNF366 ZNF469
